Gene lists read by software from the paper's tables and supplementary files (Rummagene). Names were converted to human gene symbols, whatever the organism studied; row order is not kept.

Genes (18): CD33, CD44, CD47, CD52, CD9, CD93, CD96, CLEC12A, CSF2RA, CSF3R, CXCR4, DPP4, FLT3, IL3RA, KIT, NCAM1, PROM1, THY1
Column: v1.xml-Table_1-Unnamed_1

Paper: PMC6044418
